Source: Rummagene, which extracts columns of genes from supplementary tables. Genes are given as human symbols even where the study used another organism, and not in the table's order.

Genes (54): ABCG5, ACAD11, ANGPTL3, ANXA9, APOA1, APOB, APOE, APOH, BRAP, BRCA2, CETP, CILP2, CMTM6, CSNK1G3, CYP7A1, DLG4, DNAH11, EHBP1, FADS1, FN1, FRK, GPAM, HFE, HMGCR, HNF1A, HPR, INSIG2, IRF2BP2, LDLR, LDLRAP1, LPA, LRPAP1, MAFB, MTARC1, MTMR3, MYLIP, NPC1L1, NYNRIN, OSBPL7, PCSK9, PIGV, PLEC, PPARA, PPP1R3B, SNX5, SORT1, SOX17, SPTLC3, ST3GAL4, TIMD4, TOP1, TRIB1, UGT1A1, VLDLR
Column: elife-34408-supp1.docx-2-Gene
Caption: al., 2017; Zheng et al., 2017a. A glossary of terms can be found in **Supplementary file 1F.**  (A) Genome-wide association studies with complete summary data in MR-Base as of December 2017. (B) List of Mendelian randomization analysis methods.(C) Genetic instruments for low density lipoprotein cholesterol.(D) Phenome-wide association study of LDL-C raising cardio-protective variant.(E) Limitations of Mendelian randomization and potential solutions.(F) Glossary of terms.(G) The schema of the MR-Base database

Paper: PMC5976434
